Source: Rummagene, which extracts columns of genes from supplementary tables. Genes are given as human symbols even where the study used another organism, and not in the table's order.

Genes (7): CADM1, CADM2, CADM3, CADM4, CRTAM, NECTIN3, PVR
Column: CAS-113-1669-s001.docx-2-Gene
Caption: Cells were obtained as listed in Table **S1**  Table S1‐S4  Click here for additional data file

Paper: PMC9128163
